Source: Rummagene, which extracts columns of genes from supplementary tables. Genes are given as human symbols even where the study used another organism, and not in the table's order.

Genes (17): STAT6, PRKCB, EBF1, H2AC6, TNFAIP3, CD79A, PLCG2, H1-2, CD79B, KLHL6, H1-5, H2AC11, H2BC5, CARD11, STAT3, MYD88, BCL10
Column: NIHMS55873-supplement-1.pdf-0-MLL2_1
Caption: and Online Methods, with deep targeted sequencing of 28 genes in an extension cohort (**Supplementary Fig. 1**)

Genes (887): PTCH2, TRIM46, SKIC3, ATP6V1B2, LAMC2, MAP3K6, ADAMTS8, EWSR1, PARP2, PDE8A, MYH2, METTL18, SLC9A4, STRBP, FAT1, WDFY3, KIF17, SPIDR, NEURL4, SLC35F5, CD22, PKDREJ, HSPA12A, GPM6B, CATIP, DENND5A, PTEN, IGSF1, PRMT2, LRIG3, PDXDC1, HHEX, HOXB3, ZNF565, RPN2, SPHK1, KMT2D, ADAMTS9, NCBP1, GJD2, STK38L, SMARCA5, CNOT12, TCF4, SPATA46, DNAH10, CLEC4F, RHCE, CTSS, HGS, RALGAPB, RELB, PCDH15, PLCD3, GLS, THAP6, HEMK1, AP2A1, THEM5, RBL2, COL21A1, MARK2, TRAPPC8, PRR12, TULP1, SF3B3, PRKDC, ASTN2, ANKRD62, ARRB1, PYGM, ADGRA1, DHRS13, TRIM47, PKD1L2, PTBP3, CCDC13, CUL4B, NMNAT3, WNK4, ZNF667, KRTAP4-9, MYO5A, SPTBN2, PLCD1, NKX2-8, OR51I1, RNF133, ACSM5, HTATIP2, BIRC6, CFAP144, STEAP4, USH1C, ST8SIA2, MUC6, TRIM68, DMRTA2, OR2F1, NIN, CTDP1, FANCE, MRPS10, HNRNPLL, KMT2C, MEP1B, UQCRFS1, ESD, CHD5, RRBP1, CHSY1, ARRDC2, NTN3, CACNB1, SWT1, SLC12A6, FTH1, EIF4G3, SWAP70, AHNAK2, LHFPL4, MUS81, UBR4, DMWD, TUBA4A, MAGEB16, H1-3, AP1G1, FHIP2A, VPS39, KDM4B, ABAT, BRD2, PSD3, GBP6, ZHX2, GALNT5, BUB1B, PCDHGB1, SYK, H1-5, RBMS3, DNAJB11, RHO, PCDHAC1, PRPF8, PLEKHG6, MAP3K9, ACTG1, TRA2B, SLC8A2, TRIM2, CERKL, GDF9, TICRR, KCNH4, USP28, IL18RAP, TTLL4, OSBPL5, H1-2, TTN, PCDHB12, IQGAP1, VWC2L, TERB2, F13B, STAB1, NCR2, CARD11, COLEC12, ZNF500, FAM153A, BMPER, RBFOX1, SLC16A14, SLFN14, MED26, SHTN1, B2M, ADGRG4, DAZAP1, PIGQ, TRIM40, NOTCH3, SYNE1, TP53, THOC6, NEXN, TYK2, LAP3, NUP85, OAS3, TANC2, KIF26B, KCTD3, COL7A1, FBXW7, ADCY2, PLCG2, TRIM45, TP63, GBA3, SHPRH, RYR3, CCN2, MAGEA10, CALCOCO2, MYO3B, TDRD5, AQR, ESF1, MTAP, WLS, PCDH1, KRTAP4-8, SLC25A13, IL11RA, ZBTB7B, NT5C2, TLR2, APC, SHANK2, ALPG, SLC34A2, CREB1, BTBD3, EGR1, THAP9, JPH3, IGF2R, GNG4, GRIA4, DDX21, CCDC17, LRSAM1, GCN1, NOTCH4, MST1, ATRNL1, CSNK1D, KIAA1549, METTL14, LRRC32, TTC39C, SPCS3, CHD4, DDX39A, DENND4A, MUC20, TTC21B, LRP6, PLCE1, PPP2R1A, RNF17, MASTL, PCDHA11, COQ6, ZNF208, UPF3B, NOM1, CST9L, AOC3, PLPP4, HOXA9, PRH2, PUS7, GGH, EDC4, UBN2, DPP6, PCDH17, C10orf62, ATP6V0D1, IARS2, LRRC7, NIFK, AMH, EML3, ATP6V0C, CD58, FSIP2, CST3, LPIN3, LRWD1, VGLL3, COL1A2, FOXO1, LAMC3, OR51Q1, AFF3, DICER1, KRTAP4-7, CRACDL, OR5M9, PLD4, PRAMEF1, SBNO1, PROX1, SPEG, THSD7B, HNRNPDL, CDON, ACTR3, CNTNAP5, DYNC1H1, UXS1, ZNF107, SEMA6B, TWNK, MUC16, CBARP, ANKRD36, SZT2, SORBS1, BCL11A, EDEM1, TFRC, RBM14, DHX15, HLA-A, FUCA1, SLC38A12, TCP10L, CD83, AQP4, GLB1L3, GPRASP1, TMEM131L, ZNF568, LAMB4, EPHA3, AGBL4, UBE2S, ACAA1, BCL6, ZCCHC9, SLC36A2, TACC2, STAT6, OR5M8, PDCD2L, GPR3, KIF21A, ZIC4, TINAG, CHD9, CSMD3, GABRA2, LRRC8E, BICD1, PISD, BOD1L1, CASQ2, CDH10, PCSK4, ZMYM3, TTC9C, BOC, CCDC81, CIMAP2, TMEM130, ABCA4, ATP6AP1, THBS1, NRN1L, EQTN, OBSCN, CYP2C9, SERPINA3, CASC3, PPP1R10, CTSL, ADAMTSL3, MOB1A, ATRIP, LAMA1, PCDHA2, SLC6A15, RAG1, KRTAP4-1, ESX1, XPNPEP2, CPSF7, ADGRA2, ANO6, NDUFA1, SOBP, KMT2A, LEP, ERI1, SATB2, LIX1, KIF18B, ERLIN2, SYNC, ABCB1, PEA15, C6orf118, RHOBTB2, ABCA12, FAAH2, MMP2, CMTR2, HLA-B, ADCK5, STARD13, RGS9, ZNF600, RPL28, XIRP1, CYP2D6, SORL1, IBA57, GABRG3, SLC28A3, UNC80, CMYA5, SART3, NPIPB15, IGLL5, XRCC5, VMA21, NAV1, RAB31, SPTBN5, BRI3BP, PRB4, TNIK, RPGR, PPARGC1B, TARS3, OR9Q2, NPHP1, PLEKHG3, TTC28, PCMTD1, FBXL20, PTPRZ1, CCDC180, CARM1, PCNX1, ZNF148, ITSN1, UGT3A2, ZNF638, CNTNAP3, BAP1, ATF5, TUT1, SECISBP2, NHERF1, FLT3LG, SEC14L2, ANKRD30B, TMEFF2, GLRB, FARP1, EGFLAM, RREB1, TMF1, ZBTB38, AGBL3, UBR1, CCDC85C, ZCCHC7, DMRT2, INO80, APEH, EMILIN3, LPA, FAM184B, RBMXL3, SSRP1, DIAPH3, SLC36A4, TJAP1, PTPRF, BCLAF1, CFAP298, CFAP46, AMPD1, EFCAB6, BDP1, LRIF1, VWF, ETS1, C6orf141, NKRF, SNX14, ABHD17B, NDUFB5, TRIM8, ZNF512, MYT1L, ITPK1, PRKCA, GPR15, AK2, PKP3, SAMD9L, CENPF, IGFN1, SMG6, CREB3L2, OR51I2, ATP6AP2, SIDT2, PLG, CXCL1, ADGRL2, UPF1, SERPINB8, FAS, CD36, EFCAB3, TAF6L, PODXL, CLASP2, MYO6, CYRIB, SPINT3, TENM4, TNFRSF14, OMA1, H2BC4, POC5, EHD1, CNTN2, ZNF705G, SEMA6C, MARS1, LRRC8B, TMEM132C, POLR1B, NOX4, CFAP20DC, KRT28, CCDC18, MYRIP, SGSH, ABCA13, UTP3, CPEB3, BCL2, LRTM3, POLR2M, CNR2, PRKCB, NBAS, TRPC6, STOX1, VAC14, PCDH18, NAPA, ITIH5, PHLDB2, PLCB1, ZC3H12B, SPATA2, POGLUT2, ACTB, CSMD1, TYRO3, MYH8, TPCN2, MIER1, GRK2, ABCC4, CPD, COPS7B, YWHAZ, CD72, TSPAN12, ZBTB33, TTC3, HLA-DMB, CUL7, TUT4, KCNJ12, IRAG1, LCT, FLT1, ZNF530, CCDC158, ANKRD31, NOVA1, MX1, NUP133, NRXN1, TOMM7, C1orf87, FHOD3, CPAMD8, PLXNA4, MAGEA1, RYR2, SIPA1L2, CPN1, CTBP2, CPNE7, CRNKL1, IKZF3, DUSP8, POTED, SV2A, PIGT, SNED1, HPS3, CLPSL1, ATP6V0A1, NF1, VCAN, TDG, HRNR, PTDSS2, ERAP2, TLN2, LYST, MPST, CNNM1, H1-4, RINL, GPRC5B, GANAB, MAGEC3, TFPI2, HELZ, CFAP210, C5AR2, RNF186, SPG11, TBCEL, TAS2R31, PGC, ZMYM2, CLYBL, FOXG1, PRSS3, SLC2A7, KRIT1, GLP1R, ZNF43, PYHIN1, SYNE2, PIK3R1, AKAP9, EN1, MYOM1, KRTAP10-6, CPSF6, EP300, GPR158, ZBTB40, TTC13, SARDH, HIPK1, EPM2A, ACTL7A, PTPN13, RRAGC, HIVEP2, TBC1D23, MYH14, ABCC2, HCFC2, FBXO11, NFIC, USH2A, GTF2H4, SIN3B, ZNF827, DNMBP, HIVEP3, CDH3, TTC23L, FBRS, ERICH3, VWA5A, SPA17, RPH3AL, CD79B, SCUBE3, KIDINS220, ANK1, TRIP4, SH3RF1, SOCS1, MRPS34, NAALADL2, CENPE, TXNL1, MTA2, ACLY, ZDBF2, EBF1, POLQ, MXD3, COBL, EZH2, TMC8, MATN1, ZSCAN23, DNTTIP1, CBX8, NPHP4, SYT4, TEKT4, OR5B2, MEN1, GRIA2, ZNF814, ARID3B, COL12A1, TCIM, C8orf58, OVOL2, ADGRL1, RAD50, RNF169, SF3A3, STK11IP, NLGN2, TENM1, PIK3C2G, ZBED6, GPR119, TENM2, TEKT1, ITIH2, MYH13, POM121L2, MTMR6, SLC45A2, ETV1, KIF19, AVEN, ZDHHC4, POGZ, PDS5A, ZNF396, HLA-G, DSG2, BCL10, ST6GALNAC4, IRF8, TNRC18, TARS2, MUC21, TICAM1, MATN2, LAMA2, CD74, UBE4B, TFB2M, KLHL6, FAM163A, ARFGEF2, EDEM2, ADCY8, TAS2R46, FBXL13, SH3TC2, CHD6, RPS6KA2, GYS1, LLGL1, SCAP, ZBTB7A, SLC35D1, PCDHB14, SENP6, TEKT3, PRKACG, ACACB, IFT70B, BLOC1S6, KRTAP4-2, PLVAP, DOCK2, ZNF93, CAPN15, A4GALT, CECR2, LRRIQ1, TBL1XR1, WT1, STAT3, FAM220A, ZNF691, PLEC, MYO10, PNPLA6, FAT2, KIF26A, NRG1, GREB1L, NCK1, FAM186A, TNFSF9, CRIP3, OR9K2, CXCL10, SPINK5, GRIK2, EPHA7, ZNF236, HECTD3, TECPR1, CRB1, DOCK4, HAS2, ZNF717, TAS2R50, ENTPD5, DCC, OR52W1, ISYNA1, DTX1, ZNF227, SYPL1, TAS2R30, GCM2, KLK6, FBXO5, DAPK1, DGKZ, CDIPT, TPSB2, PCYT1A, TOM1, ABCC9, DENND5B, GNL3L, ITGB2, ADAM2, NID2, WIPI2, FASN, MBNL1, FTCD, SLC8A3, LARP6, LTBP3, ASIC3, OR14C36, REDIC1, XPO1, SMTNL2, AASDH, RCC2, VAX2, HSPG2, CNGB1, ZFHX3, ANKMY1, MARCHF10, KIAA1671, ZFP36L2, NAA15, OR2L5, SLC30A4, MTARC2, ANOS1, MCPH1, AMFR, TGOLN2, ATP13A5, NAPSA, ATP10A, SLC52A2, VWDE, NUB1, GCNT2, PABPC1, TGFB1I1, POU4F2, RHOA, NPIPA1, UTP14A, UPF2, APCDD1, LUC7L3, CREBBP, TJP1, OBSL1, ANK3
Column: NIHMS55873-supplement-2.xls-Table_4-Unnamed_1
Caption: 37x and 110x, respectively, with 96% of the targeted bases covered at >10-fold coverage (**Supplementary Table 2**)

Genes (889): NT5C2, LRTM3, PDXDC1, CCL23, SGSH, VWF, ADCY8, NTN3, CPN1, ZNF107, PCDHB12, EBF1, PLCE1, SNED1, ZNF227, GPR179, UBN2, GNL3L, EFCAB3, MUC21, USH2A, ITSN1, ADAM2, FAT1, MEF2B, SERPINB8, TFB2M, SV2A, CNR2, TLN2, INO80, MTARC2, NPIPB15, ANKRD31, STEAP4, CASQ2, HTATIP2, MAGEA1, PARP2, ADGRG4, POC5, RRAGC, THAP9, DHRS13, SHTN1, CST3, ETS1, UQCRFS1, HAS2, TYK2, ANKMY1, PYHIN1, BDP1, FTCD, COQ6, CCDC18, CCDC17, REDIC1, H1-2, KLHL6, WLS, ZNF396, ABAT, H1-5, RPL28, TBC1D23, TTC9C, ZFHX3, SLC36A2, NID2, ABHD17B, GCN1, ATP6AP1, SYNE1, ERAP2, GPR15, ZCCHC9, CFAP210, TAF6L, AP2A1, TTC28, PCNX1, PRH2, CAPN15, ATP6V1B2, GABRA2, ARFGEF2, TTC3, PRKDC, ABCC9, ATP6V0C, CMTR2, MARK2, HPS3, PLCD1, GTF2H4, DMRT2, ATF5, CLASP2, NBAS, NAPSA, BCL11A, SLC52A2, AK2, VWC2L, HELZ, MOB1A, KRTAP4-7, CD79B, CCN2, LRRC8E, SSRP1, OR2L5, ISYNA1, TJP1, CCDC85C, SCUBE3, PCDH15, OBSL1, MUC6, CBX8, GRIA4, MATN2, CREB3L2, FANCE, LARP6, TICAM1, EML3, DGKZ, CPSF7, KIF17, CYP2C9, RBFOX1, METTL14, MARCHF10, NPHP1, TARS2, MAGEC3, NCK1, ATP13A5, TRIM2, AQR, ZNF568, SLC38A12, RPH3AL, HIVEP3, RIMBP3, POGLUT2, GPR119, RCC2, MYH13, FUCA1, EDEM2, SECISBP2, DUSP8, APCDD1, OR9Q2, MASTL, LAP3, C5AR2, EDEM1, WDFY3, TERB2, TTN, GPR158, CLPSL1, TPSB2, C10orf62, ACACB, TMEFF2, CFAP46, PRKCA, DICER1, STK11IP, PLVAP, ESF1, TAS2R46, CATIP, KRIT1, TAS2R30, HHEX, HECTD3, TRIM45, RPN2, ANK3, CNGB1, CUL7, UBE2S, SWAP70, VAX2, CPAMD8, RAD50, STK38L, GCNT2, AMPD1, TRIM46, TUT4, DPP6, TUBA4A, EDC4, ACTB, MAP3K6, LIX1, SPINT3, KDM4B, BICD1, ZBED6, MCPH1, XPO1, GREB1L, SBNO1, RYR3, PLXNA4, TANC2, CDIPT, H1-4, KRTAP4-8, NF1, CYRIB, PCDH18, BCL2, FOXG1, EIF4G3, LTBP3, GNG4, ARID3B, ABCA4, COL21A1, NUB1, FAS, RNF186, UPF1, TEKT4, ATP6AP2, OR51Q1, ESX1, THSD7B, LAMC2, VAC14, TUT1, CD22, MPST, ZNF691, FHIP2A, SART3, UPF3B, PKD1L2, ANKRD36, TCIM, LHFPL4, EFCAB6, PPP1R10, ANOS1, POU4F2, NHERF1, ACTL7A, PPP2R1A, PCDH1, ANK1, TNFSF9, CACNB1, SPINK5, TGOLN2, SORBS1, TAS2R50, GANAB, USP28, NMNAT3, IGLL5, TENM2, SF3B3, ZNF827, FAM184B, NEURL4, MYO10, BRI3BP, CHD9, CD72, PDE8A, HRNR, ATP6V0A1, TAS2R31, CPNE7, SYPL1, CREBBP, RINL, CMYA5, PCDHGB1, ABCC2, UNC80, SAMD9L, EWSR1, LCT, CNTN2, NOTCH4, ZNF236, EPM2A, NAV1, ZMYM3, KRTAP10-6, NOX4, HEMK1, THEM5, SEMA6C, DOCK2, CBARP, WT1, CARD11, ZBTB7A, CHD4, COL1A2, WNK4, NOM1, PIGT, GRIA2, CSMD3, TCF4, CNTNAP3, HGS, LRRIQ1, ZNF43, POGZ, GJD2, OR5B2, TOMM7, VCAN, ERICH3, SLC8A2, SPATA2, HIVEP2, ADGRL2, NUP85, DMRTA2, CRB1, FLT3LG, SATB2, MX1, ZNF638, ERI1, CFAP20DC, FSIP2, RRBP1, CCDC180, CHSY1, ACLY, OBSCN, STAT6, GBP6, SOBP, MUC20, TGFB1I1, TBCEL, MAP3K9, SPATA46, TNRC18, KRTAP4-1, SEC14L2, DTX1, CALCOCO2, ATP6V0D1, ARRB1, KIF26A, XRCC5, ADGRA1, GRK2, HLA-A, SF3A3, PLG, KMT2A, SOCS1, SLC36A4, TPCN2, TP53, NANOGP8, OR5D13, MYT1L, FAM186A, ZNF512, TTC13, PRKACG, STARD13, ZFP36L2, KIF18B, SZT2, TTLL4, KIDINS220, SIPA1L2, PTCH2, ZNF208, NOTCH3, VWA5A, OR51I2, ZMYM2, C8orf58, STAT3, PUS7, IL11RA, RNF133, POLQ, DNAJB11, SNX14, TARS3, ATRIP, HSPG2, AVEN, BUB1B, ZSCAN23, MYO3B, TMC8, MYH14, TRAPPC8, PODXL, SPG11, STRBP, IGFN1, LRWD1, LRP6, CLEC4F, HLA-G, LUC7L3, ADAMTS8, HNRNPLL, IRAG1, PCDHA11, OR51I1, PCYT1A, NPHP4, GYS1, RAG1, CD74, AHNAK2, AFF3, BAP1, PKP3, TLR2, PGC, RELB, AGBL4, CREB1, SLC35D1, DDX39A, CDON, SMARCA5, CECR2, ZNF600, ZHX2, KRTAP4-2, KRT28, TENM4, TTC21B, NAPA, ST6GALNAC4, FBXL13, AASDH, GPR3, HOXA9, EGR1, CFAP144, IBA57, CRIP3, ACSM5, EP300, CCDC13, OR9K2, LRRC7, TFRC, CSNK1D, OR2F1, UPF2, ABCC4, IGSF1, C1orf87, ST8SIA2, PTPRZ1, TYRO3, MYH2, CIMAP2, SHPRH, PCDHA2, NFIC, A4GALT, GPRASP1, RHOBTB2, ACTG1, NIN, PROX1, CCDC158, SLC25A13, SLC12A6, NCR2, FAAH2, ZNF530, SH3RF1, DAPK1, EPHA3, PDCD2L, CRNKL1, RALGAPB, ZNF717, MIER1, PIK3R1, RREB1, XPNPEP2, MED26, SPEG, FAT2, ZBTB40, UTP3, ANKRD62, DENND5A, ACAA1, OR5M9, CD58, MBNL1, SEMA6B, CST9L, ERLIN2, KMT2C, HLA-DMB, MEN1, TRIM68, TDG, CHD5, SLC28A3, CNOT12, RBMXL3, SIDT2, TRA2B, APC, AKAP9, KCNJ12, UTP14A, SORL1, ITGB2, CTBP2, TEKT3, UBE4B, TJAP1, ENTPD5, RHCE, CFAP298, KIAA1549, TFPI2, TMEM130, ZNF93, RHOA, ABCA12, CHD6, CENPE, FLT1, EPHA7, HLA-B, AMFR, PCSK4, ETV1, COPS7B, S1PR2, ADGRA2, KIF19, FBXL20, PLPP4, FBXO11, SARDH, GRIK2, PLEKHG3, ZCCHC7, MTAP, RNF17, TMEM132C, MST1, MAGEB16, LAMA1, PTEN, CASC3, CXCL1, ALPG, PRAMEF1, ZNF500, SPIDR, TEKT1, TTC23L, TRIP4, MYO6, ZBTB33, ACTR3, KCNH4, IGF2R, SLC8A3, DOCK4, HCFC2, COBL, RGS9, RBMS3, BIRC6, METTL18, LAMA2, AQP4, PRMT2, MAGEA10, LPA, LRIG3, PLCB1, ZDHHC4, GCM2, SPCS3, TICRR, DHX15, NRG1, XIRP1, LPIN3, PCMTD1, TMEM131L, TP63, GALNT5, PSD3, MEP1B, SMG6, PLCD3, CTSS, AOC3, PTPN13, OAS3, CT45A5, SPHK1, PPARGC1B, UBR1, RBL2, TACC2, SCAP, FARP1, PRSS3, VPS39, CYP2D6, ZNF148, RPGR, SYK, GDF9, SLC6A15, ABCB1, BCL6, GPM6B, PTDSS2, ADGRL1, MMP2, SLC2A7, GGH, VMA21, CPD, OR52W1, UBR4, RYR2, JPH3, PDS5A, TINAG, SYNE2, MUC16, STOX1, ZNF667, SIN3B, CDH10, PEA15, ITPK1, CXCL10, TMF1, DSG2, NKX2-8, CPEB3, COLEC12, SHANK2, ZNF705G, NDUFB5, MUS81, SH3TC2, SENP6, POTED, NEXN, NRN1L, PCDH17, ADAMTSL3, NUP133, VGLL3, MRPS34, MRPS10, NIFK, BRD2, CNNM1, DNMBP, CPSF6, TXNL1, LAMB4, PLD4, TDRD5, SPTBN5, ZNF565, PISD, GLB1L3, AMH, RNF169, CERKL, MATN1, FTH1, PLEC, GLP1R, EZH2, LRRC32, UXS1, ASTN2, APEH, LYST, FAM153A, CTSL, LAMC3, PLEKHG6, MTA2, F13B, SLC45A2, MYOM1, KRTAP4-9, ANKRD30B, GLRB, KCTD3, USH1C, TULP1, TECPR1, KLK6, UGT3A2, THAP6, COL7A1, DYNC1H1, EN1, HOXB3, CTDP1, OVOL2, HIPK1, DCC, NLGN2, PHLDB2, GABRG3, ZDBF2, VWDE, NOVA1, SPA17, PCDHAC1, SPTBN2, BLOC1S6, SLC9A4, CCDC81, BAHCC1, PIK3C2G, SLC30A4, RPS6KA2, SLC34A2, CD83, H1-3, TNFRSF14, WIPI2, LRSAM1, NKRF, TSPAN12, NAA15, SERPINA3, HSPA12A, CRACDL, DENND5B, PRB4, PRR12, ABCA13, TRIM47, PLCG2, TCP10L, CUL4B, POLR1B, SLC35F5, CD36, EMILIN3, ESD, IRF8, THBS1, ADCY2, MYH8, SWT1, FHOD3, PRKCB, BOC, TNIK, AP1G1, NDUFA1, ATRNL1, SLC16A14, CSMD1, TRPC6, TRIM40, EHD1, BCL10, PTBP3, GBA3, EQTN, ZBTB38, PABPC1, STAB1, PIGQ, SKIC3, ZBTB7B, ASIC3, GLS, KIF21A, FBXW7, IARS2, LRRC8B, DAZAP1, TBL1XR1, DIAPH3, OR5M8, FBRS, ITIH2, ARRDC2, PKDREJ, IL18RAP, OSBPL5, COL12A1, BOD1L1, IKZF3, BMPER, ADCK5, TOM1, THOC6, HNRNPDL, PYGM, PTPRF, C6orf118, DNAH10, KIF26B, DDX21, RBM14, PRPF8, SYT4, ZNF814, TRIM8, PCDHB14, POM121L2, MYRIP, EGFLAM, BCLAF1, RHO, CLYBL, FOXO1, LEP, AGBL3, ITIH5, NBPF10, B2M, RAB31, DNTTIP1, MTMR6, LLGL1, MXD3, FBXO5, ATP10A, NRXN1, NAALADL2, BTBD3, NCBP1, SYNC, SLFN14, DENND4A, CNTNAP5, DMWD, IQGAP1, TTC39C, CENPF, CDH3, LRIF1, CARM1, SMTNL2, OMA1, KIAA1671, FAM163A, FASN, ANO6, GPRC5B, OR14C36, YWHAZ, PNPLA6, MYO5A, C6orf141, ZC3H12B, TENM1, ADAMTS9, ZIC4
Column: NIHMS55873-supplement-2.xls-Table_4-Unnamed_3
Caption: 37x and 110x, respectively, with 96% of the targeted bases covered at >10-fold coverage (**Supplementary Table 2**)

Genes (114): ARFGEF2, INO80, MEF2B, LIX1, EIF4G3, ZMYM3, BICD1, ST8SIA2, HCFC2, PLCB1, STAT3, DYNC1H1, CTDP1, CD58, PRMT2, COL7A1, SMARCA5, PLCG2, EBF1, TICAM1, CUL7, DDX21, HIVEP3, ATP6V0C, TARS3, HHEX, ARRB1, XRCC5, BIRC6, NRG1, TP53, TRIM47, CUL4B, CSNK1D, LPA, RAD50, SOCS1, BRI3BP, LRIF1, STAT6, CCL23, PRKCA, EGR1, BCL10, ITPK1, ATP10A, MAGEA1, MED26, PRPF8, PRKDC, RBM14, H1-4, H1-3, MTAP, ATRIP, TTN, H1-2, DSG2, NAA15, CARD11, MTA2, SLC38A12, KLHL6, GBP6, ABCA12, H1-5, MAP3K6, OR51Q1, DMRT2, OVOL2, EP300, CBX8, UBR1, NCBP1, HOXA9, UBR4, TACC2, BOD1L1, POLQ, NKRF, APC, PLCD1, CHD9, LRWD1, SATB2, PRKCB, IL11RA, NEXN, VCAN, ZSCAN23, DNAJB11, NOTCH4, IRF8, RELB, TNFRSF14, SSRP1, NFIC, BRD2, LAMC3, CNTN2, CDON, UPF1, STAB1, IKZF3, CREBBP, CD79B, PTEN, CECR2, EZH2, GRK2, DTX1, TRIM68, FLT1, FBXW7
Column: NIHMS55873-supplement-2.xls-Table_5-Supplementary_Table_5_Validated_non-synonymous_including_indels_mutations
Caption: 37x and 110x, respectively, with 96% of the targeted bases covered at >10-fold coverage (**Supplementary Table 2**)

Genes (25): EZH2, TNFAIP3, H1-3, KLHL6, H1-4, STAT3, CREBBP, CD79A, PLCG2, EBF1, H2AC11, H1-5, MEF2B, IKZF3, SOCS1, H1-2, MYD88, CARD11, BCL10, CD79B, PRKCB, STAT6, TNFRSF14, H2AC6, H2BC5
Column: NIHMS55873-supplement-2.xls-Table_9-Unnamed_5
Caption: 37x and 110x, respectively, with 96% of the targeted bases covered at >10-fold coverage (**Supplementary Table 2**)

Genes (26): H1-5, H2AC6, H1-3, H1-2, CD79B, STAT6, CREBBP, EZH2, PRKCB, H2AC11, IKZF3, STAT3, TNFAIP3, H1-4, KMT2D, H2BC5, TNFRSF14, CD79A, CARD11, MYD88, EBF1, H2BC4, BCL10, SOCS1, KLHL6, PLCG2
Column: NIHMS55873-supplement-2.xls-Table_9-Unnamed_6
Caption: 37x and 110x, respectively, with 96% of the targeted bases covered at >10-fold coverage (**Supplementary Table 2**)

Genes (16): SMARCC2, ARID2, REL, NCOR1, TNFSF4, TP53, STAT6, IBTK, MALT1, EPHA7, MYC, MDM2, TNFRSF4, KMT2A, TP73, TNFRSF14
Column: NIHMS55873-supplement-2.xls-Table_10-Unnamed_20
Caption: 37x and 110x, respectively, with 96% of the targeted bases covered at >10-fold coverage (**Supplementary Table 2**)

Genes (24): TNFAIP3, H2AC11, SOCS1, CREBBP, MYD88, BCL10, CD79A, STAT6, H1-4, H1-5, H2BC5, PLCG2, PRKCB, MEF2B, CD79B, H1-2, CARD11, EZH2, TNFRSF14, KLHL6, H1-3, IKZF3, H2AC6, EBF1
Column: NIHMS55873-supplement-2.xls-Table_12-Unnamed_4
Caption: 37x and 110x, respectively, with 96% of the targeted bases covered at >10-fold coverage (**Supplementary Table 2**)

Genes (103): TP53BP1, COX7A2L, PARL, VEPH1, PKMYT1, MYH10, BCL11A, SOX4, PFDN4, TDP1, KIF9, PPFIA1, MITF, ITGAE, IRAK1BP1, MTCP1, NRN1L, SLC36A1, KCNB2, FAM76B, C10orf67, EVI2A, POFUT3, AGO3, BACH2, ZNF700, CIITA, RGS3, TFPI2, EBF1, FIGLA, DOK3, ZNF140, SPOPL, LAG3, TMEM11, SI, UNK, CBLN1, CCDC117, ZNF395, B4GALT1, GALE, TNFRSF14, PICALM, CCDC15, H2BC5, EDEM1, LTB, REG1B, LCT, STXBP4, UBXN11, BCL2, RPS19, TACC2, BTG2, UBE2V2, SLC6A14, RPL17, DAPK1, RAB18, SLC17A1, CT83, MATCAP1, NTS, B2M, KLHL6, RPL23A, NEURL1B, ANKDD1A, SHCBP1, CNGB1, PLS3, FOXO1, H1-4, CEP57, ZNF763, NDST3, SLC35F3, BCL6, TCFL5, TCL1A, HINT2, NSUN6, GHR, KCNK18, CCN2, TMEM69, SIAH2, MYCT1, TRIM41, TTC22, DUSP9, CXCR4, KLHL18, FAM53B, DDX28, CDKL5, CLN6, VPS45, TMEM25, HIKESHI
Column: NIHMS55873-supplement-2.xls-Table_13-Supplementary_Table_13_Aberrant_somatic_hypermutation_patterns
Caption: 37x and 110x, respectively, with 96% of the targeted bases covered at >10-fold coverage (**Supplementary Table 2**)

Paper: PMC3907271
